Paper: PMC12330160 (part 10 of 10)
Source: Rummagene, which extracts columns of genes from supplementary tables. Genes are given as human symbols even where the study used another organism, and not in the table's order.

Column: 12967_2025_6908_MOESM6_ESM.xlsx-sheet_1-Unnamed_21
Genes (492): TMED2, NUCKS1, FTL, HSPE1, TAS2R7, PABPC1, CMPK1, RHOG, EIF3K, RPL13, GSTO1, LSM2, CD2BP2, BAAT, EIF5, ABCF2, SDHC, HNRNPF, NUFIP1, RPS20, DNAH11, PES1, BTF3L4, ENOPH1, CCDC188, NUS1, GLRX3, PSPH, PCSK7, PAFAH1B1, XRCC6, NOL8, CST9L, RPS15A, WDR12, TPM3, ATP5F1A, RPS10, RPL17-C18orf32, RPL7, RPL29, ANAPC10, AKR7A2, NDUFA9, SRSF3, ANAPC15, UBA2, CCNB2, IFITM3, HINT1, HMGN3, MFF, BRIX1, ELOB, RPL10, PDSS1, TIMM17A, ATP5PF, AK6, ARL8B, RAB1A, SPTLC1, XAGE5, PIGU, RPS4X, SEC61A1, PSMD14, TPT1, STRADB, RPL39, DCTN5, HSPB1, TSLIG1, OSTC, ANKRD30B, DTX2, PGAM1, HIBCH, PAICS, TFG, CTSB, SPATA20, LAMTOR5, ARPC1A, VN1R1, RPS5, COX4I1, COP1, AACS, TREML4, TECR, FH, PSMD10, RPL27A, DNAJB6, TBL1XR1, SNRPC, RPL21, RPL9, RPL27, IQCB1, ETS2, CALM2, BUD31, HMGB2, ARL14EP, PNPT1, TBC1D26, IMMT, SNRNP40, SNRPD2, SKP1, C12orf71, SAP18, MTCH1, ENY2, DUT, PRIM1, GTF3A, ACTR3, RPL8, RPS21, RPS6, EIF4E2, MARK2, HDAC1, WWP1, KRT86, DUSP5, PRPF3, SAR1A, MRPL48, IDH1, SNRPG, PSMA1, HMGB1, RPL22, SEPTIN2, RPL34, FCF1, RPS11, TMSB10, SNAP23, MRTO4, USP7, GAPDH, RPL37A, CALU, EIF4B, CLTA, HMGN2, HSD3B1, HIGD2A, MYL6, PCNA, ACOT7, MORF4L1, ATP5MG, RPL35, SAMM50, SEC13, PSMA2, SNX5, TBCA, CIBAR1, ZNF587, NME1-NME2, PRG3, RPL28, PKM, PSMD8, HNRNPA1L2, EZH2, EEF1A1, PRKAR1A, KDM3A, SRP14, PRSS21, LAPTM4B, UBA5, CTDNEP1, EIF4A2, MEIS3, RPL18, UBE2N, MCF2L2, RAB5C, RPL23, RPA2, RPS2, UHRF2, NDUFB9, COXFA4, HSD17B4, PRDX2, DNAJC8, RPA3, EIF3J, DBI, NOLC1, ZNF845, PPAT, CTNNBL1, COX7A2, RPL36, PHB1, RPL32, GLYATL1, PHB2, SHMT1, ANP32A, C1QBP, RPS24, DCAF13, SP3, RBMY1A1, EI24, FAR2, LDHA, MYO5B, RPSA, PTP4A1, TUBA4A, SNF8, VDAC2, TUBG1, HNRNPC, SET, NACA, NPM1, HNRNPR, POU5F1, CBY1, CHCHD4, RAD1, SSR3, ALDOA, DNAJC15, KHSRP, SELENOK, ADD1, TREM1, RPL31, SLC25A39, MRPL40, ASS1, RPL38, MPZL1, CLK2, CDK7, YES1, ATP6V1E1, ILF2, KRT18, TXN2, HNRNPAB, MAP2K1, TNPO1, RPS3, SUMO2, CDK2AP1, TMEM14C, ZNF207, SEPTIN7, ASNS, PABPN1, KRTCAP2, RPL22L1, SNRPF, HEBP2, PPIH, PTGS1, AGK, ARPC3, DDX18, SLC25A24, HNRNPD, LMLN, TIMCC, SMN1, ITPK1, ATMIN, ZBTB35, CAPZA1, OCIAD2, ARF1, PDCD2, ACTB, CCT7, H2AZ1, YWHAQ, RNF13, RTRAF, RPL37, VEZT, RPL7A, PSME2, SLIRP, TBX20, ARL5A, RPS13, FOXI1, ATP5MC1, RBMX, SUPT4H1, PKP4, PTPN11, MTHFD1, BANF1, RPL12, TXN, DDX3Y, NFU1, RNF14, CYCS, SDAD1, S100A11, SLC31A1, PDCD5, ETF1, ACP1, QRSL1, RAD21, MAPRE1, YY1, BZW1, CBX3, NDUFB1, TARDBP, ATP5F1B, CMC1, RPS19, RPS7, RPS18, IFIT1, ERP29, E2F6, MEST, SEC61B, HSD17B12, SAR1B, SARNP, SETD6, HNRNPA3, SAE1, FTH1, BTF3, NFYB, NPY1R, CRIPTO, HIGD1A, UBE2C, KPNA5, RPL10A, CACYBP, ANXA2, PSMD12, CCT4, HMGA1, TOMM20, SLC39A14, RPS16, UBA52, MRPS16, RPS3A, DDX3X, ACCSL, PRDX1, LYRM4, OR52K1, API5, TOMM40, SDCBP, RPL35A, AK3, YBX1, ATP6V0E1, PRELID3B, PSMC3, PRPF38A, RPL23A, TMEM132B, ZNF486, HNRNPA1, KARS1, CRIP1, OSBPL9, DYNLL1, KRR1, COX6B1, RPL19, WASF1, MTHFD2, COX7B, SMS, FAM204A, ATP5PB, DNAJA1, FKBP8, UBE2S, RPL24, PFDN5, RPS26, CBX5, WDR45, XIAP, ZNF211, IGF2BP2, AKAP8, ACTL7B, TUBB2B, SNX18, KLF2, TIGD1, HSP90AB1, NIFK, PPIA, FNTA, RPS27A, CIAO2A, BEX3, SLC25A15, BNIP3, MYL6B, RNF181, GSPT1, CHMP5, HADH, LSM3, SMARCE1, HMGN1, RPLP2, MKRN1, PTGES3L-AARSD1, RPL14, RPL26, LSM5, MAS1L, PFN1, HSPD1, RNF6, REG1B, RAD51AP1, PRMT5, ABCA3, MFN1, FOLR3, PLP2, KPNA2, RPLP0, FDPS, UGT2B4, MATR3, RAD23B, KRT38, POLR2E, ERH, RPS8, PTTG1, RAB5A, EIF4A1, ARL6IP1, HSBP1, RPS29, ATP5PD, PLA2G10, POLD2, OR5B12, MEP1A, RPL5, ZDHHC8, CUL1, ZDHHC4, NOC2L, BRD7, PTCHD3, RPL15, RACK1, RPS12, OR7E24, RPS27, PCBP2, MRPL21, UBXN2B, OAT, SNRPB2, HAUS1, BUB3, RPL30, SPATA31F1, RPL13A, RPL36A

Column: 12967_2025_6908_MOESM6_ESM.xlsx-sheet_2-Unnamed_21
Genes (93): RPL12, MXRA7, RPL5, KRT18, COXFA4, RPS15, GTF3C6, GMPS, RPL35A, RPS3, SLC25A5, TMX1, RPL21, RPL7A, EIF1, CDY1, SLC40A1, SMIM14, UQCRFS1, MSL3, RPS2, CS, RPL32, ZNF532, RPL23, SNRPG, KCTD1, PAGE4, RPS15A, BTF3, SNRPA1, UBE2G1, OR2Y1, CYCS, RPL36, RPL11, GDI2, ARL6IP1, HNRNPH2, RPL31, BTG1, UBE2V1, HSPA8, EIF3J, HSPA9, RPL39, RPL10, RPS23, RPS3A, RPL7, GABARAP, LGMN, DAP3, HIGD1A, RPL36AL, RPLP1, HSPD1, MT2A, OR2L2, CACYBP, PRDX3, RNF4, OFD1, RPL15, AGGF1, FAM91A1, RBAK, RPS25, ATP5MF, KIAA1191, SERBP1, TFDP1, GCSH, PPP4R2, RPS20, RPL37A, PDAP1, GPR183, ACTG1, RPS24, SUPT20H, TPT1, PDE4DIP, RPL38, PSME2, RPL19, PA2G4, SVIL, CDK8, NPM1, HNRNPA1L2, HNRNPA1, SMARCE1

Column: 12967_2025_6908_MOESM6_ESM.xlsx-sheet3-Unnamed_21
Genes (197): SUB1, BTF3, KRT18, IPO7, STIP1, WARS1, RPL37A, RPL13A, RPL30, DNAJA1, MAPK6, ACTB, HSPA8, UTP6, HSP90AB1, MRPL3, RPL36, MYLK, EIF2S2, RPL36A, SET, CEL, SLAMF6, NOL11, OR7E24, SF3A3, SLC25A24, PGM5, H2AZ1, H3-3B, ALDOA, RPS11, C9orf78, TCP1, HNRNPL, RPL21, RPL27, EIF4E, IFITM3, PLAC9, RPL35, TPT1, SLC25A47, PRSS27, CYP2D6, RPL29, FDPS, RPL11, CCT6A, LDHB, RPL3, BTBD10, RPL5, RPL23, PGK1, PKM, KLHL2, NPM1, STRAP, SRI, RPL37, RPS20, NUDC, MEIS3, ABCC2, HSP90AA1, CCDC59, RPL7, CBX3, MTCH2, CNN2, EPCAM, PABPC1, RPL39, POGLUT2, G3BP1, PCMTD1, DDX10, ATP5MC2, RPS13, RPLP1, CDK5RAP3, FER1L6, TUBA1B, RAN, GAPDH, RPL6, TMSB10, RPSA, OR10W1, RPS4Y1, RPS5, FH, FAU, EIF3I, SNRPF, TAGLN2, COXFA4, RPL26, PARP1, PRDX2, RPL8, GPCPD1, KGD4, UQCRB, RPLP2, SLC25A6, NSA2, RPL31, RPL35A, ATP5MC1, RPS15A, XPOT, PSMD2, PRPS2, ALG1, FUNDC2, RACK1, RASSF9, RPLP0, HNRNPA1, LDHA, EIF1, PPP1R14B, SMS, KRT8, IMPDH1, NCAPD2, SEC11A, S100A11, RPS4X, RPS18, YWHAQ, COPS8, PPP2R5C, NCAPG, EVA1C, DHX29, SNRPD1, SRP72, MLX, ABHD17A, RPS19, ASCL3, RPL18, RPL38, SRRM1, NAP1L1, GTF2F2, PDGFA, FOLR1, ACTN4, RPL23A, RPS27A, CAPZA2, RPL7A, TXN, RPS29, RNF2, SYNCRIP, DHX9, RBM39, CCT5, SUGT1, RPL15, RPS6, SEPHS1, CLIC1, ATP5MF, RPL34, NOB1, RPS3, AZGP1, FUT2, RNPS1, METTL5, UGT2A3, RPS2, PTPN11, ZNF717, ELL2, RPL13, RPS24, RPL19, DPY30, RPS8, HSPD1, PPA1, HSP90B1, RPS14, PDCD5, SCD, ANKRD49, UBA52, SNRPG, PA2G4, ADAM20
